Paper: PMC7851498
Gene lists read by software from the paper's tables and supplementary files (Rummagene). Names were converted to human gene symbols, whatever the organism studied; row order is not kept.

Column: main.nxml--Variables
Caption: 8 significant genes were selected to construct formulas for calculating predictor scores of ISs (**Table 2**)  Univariate and multivariate logistic regression analyses for identifying risk factors and IS predictors for pediatric gliomasΒIS-IInterceptAC060834.2AC113418.1AL353747.4CCL18FOXR2GTF3AP6IGHEP1IGKV2-29IGKV3-15IGLV2-11IGKV3D-20SIGLEC6IS-IIPOU4F1IGFN1IGHV3-7WDR72AL020995.1IS-IIIAL354863.1GLOD5DNAJC5GCD3DGZMHCD2HLA-DQA1KRT34NEUROD6FCER1AC7CLEC12AMAGEA11
Genes (19): DNAJC5G, C7, SIGLEC6, GLOD5, CLEC12A, WDR72, CCL18, CD2, IGFN1, ITIH1, KRT34, GZMH, FCER1A, FOXR2, HLA-DQA1, MAGEA11, NEUROD6, CD3D, POU4F1

Column: mmc3.xlsx-Supplementary_Table_2-Unnamed_4
Caption: 327 genes were determined as representative genes for IS-I, -II, and -III tumors, respectively (**Table S2**)  Table S2. The most representative genes of each immune subtype
Genes (91): VCX2, ABCB5, SP9, ELSPBP1, PRAC2, CHIA, FGF4, SIGLEC6, MYH2, MYOCD, CDX2, HES2, TNNI1, SLC14A2, DBX1, SERPINB12, DMRT3, TMPRSS11E, GREM1, SAA2, HOXD12, CCK, TBXT, WDR72, MS4A2, HGD, SLN, ITIH1, MC3R, MYH1, TYR, PNMA6E, OXT, KRT34, TPSD1, HELT, MAGEA11, TUBA3C, OTOL1, ONECUT3, SCN10A, OR8J2, VCX3A, AP1M2, SLC39A2, OLIG3, TECRL, SLURP2, CIB3, CMA1, NPVF, RASSF6, AVP, PASD1, MC2R, SSX2B, IGL, BHLHE23, LIN28A, PSG5, IGFN1, ATOH1, NEUROD4, GNAT3, HES3, HOXC12, CRYBA4, TSPAN8, HMX2, PSG4, NMRK2, HMX3, KRTAP1-5, CSN1S1, TTR, CA6, SULT1E1, DAZL, COL6A5, NKX2-1, DCAF8L1, TPSAB1, DPT, H2BC1, HCRTR2, POU4F1, KERA, TYRP1, CRH, CPA3, TPSB2
